Paper: PMC6507484
Gene lists read by software from the paper's tables and supplementary files (Rummagene). Names were converted to human gene symbols, whatever the organism studied; row order is not kept.

Column: fgene-10-00332.nxml--The_features_of_ARE-binding_proteins
Caption: been identified that bind to this element and mediate its function in posttranscriptional control (**Table 1**)  The RBDs, targets, and functions of ARE-BPs in this reviewAUF1TTPZFP36L1ZFP36L2KSRPHuRNuronal Hu proteinsGAPDHLDHM
Genes (6): GAPDH HNRNPD KHSRP LDHA ZFP36L1 ZFP36L2
